Paper: PMC12363384 (part 13 of 22)
Gene lists read by software from the paper's tables and supplementary files (Rummagene). Names were converted to human gene symbols, whatever the organism studied; row order is not kept.

Column: FSB2-39-e70951-s009.xlsx-DS5_1-Unnamed_4
Genes (2127): AAMDC, AAMP, AARS1, AARSD1, ABCB9, ABCF1, ABHD10, ABHD14B, ABHD16A, ABHD6, ABI1, ABRACL, ABRAXAS2, ACAA1, ACAA2, ACAD11, ACAD9, ACADM, ACADS, ACADSB, ACAT1, ACAT2, ACBD3, ACLY, ACO1, ACO2, ACOT13, ACOT4, ACP1, ACSF2, ACSL3, ACSL4, ACSS1, ACSS2, ACSS3, ACTA2, ACTL6A, ACTN1, ACTN4, ACTR1A, ACTR1B, ACY1, ADA, ADAMDEC1, ADAMTS1, ADAMTS4, ADAR, ADD1, ADD2, ADD3, ADGRL4, ADH5, ADK, ADRM1, ADSL, AEBP1, AFAP1L2, AFDN, AFG3L2, AGAP1, AGO1, AGRN, AHCTF1, AHCY, AHCYL2, AHNAK, AHSA1, AIDA, AIF1, AIFM1, AIP, AK2, AK3, AKAP1, AKAP13, AKR1B1, AKR1B10, AKR7A2, AKT2, ALAD, ALCAM, ALDH16A1, ALDH18A1, ALDH1A1, ALDH1L1, ALDH2, ALDH3A2, ALDH5A1, ALDH7A1, ALDH9A1, ALDOA, ALDOC, ALPL, AMACR, AMDHD2, AMPH, ANK2, ANK3, ANKFY1, ANKRD13A, ANP32B, ANP32E, ANXA10, ANXA11, ANXA3, ANXA5, ANXA6, ANXA7, AOC3, AP1B1, AP1G1, AP1M1, AP1M2, AP2A1, AP2A2, AP2B1, AP2M1, AP2S1, AP3B1, AP3D1, AP3M1, APCS, APEH, API5, APIP, APOA4, APOO, APP, APPL1, APRT, ARF4, ARFGAP3, ARFIP1, ARGLU1, ARHGAP1, ARHGAP17, ARHGDIA, ARHGEF19, ARHGEF37, ARHGEF7, ARHGEF9, ARID1A, ARID1B, ARIH1, ARL1, ARL3, ARL8A, ARMC1, ARMC10, ARMCX3, ARPC1A, ARPC1B, ARPC2, ARPC3, ARPC4, ARPC5, ARPC5L, ARPIN, ARPP19, ARSB, AS3MT, ASAH1, ASF1A, ASL, ASPH, ASPSCR1, ASRGL1, ATF7IP2, ATG16L1, ATG3, ATL3, ATOX1, ATP1A1, ATP1B1, ATP2A2, ATP2B4, ATP5F1A, ATP5F1B, ATP5MF, ATP5PF, ATP6V1A, ATP6V1H, ATR, ATXN10, AZGP1, BAG2, BAG3, BAG5, BAIAP2, BAIAP2L1, BAK1, BANF1, BAX, BAZ1A, BCAM, BCAP29, BCAP31, BCAS2, BCAT1, BCL2L13, BCL7C, BCLAF1, BGN, BIN1, BLMH, BLOC1S2, BOLA2B, BORCS5, BORCS6, BPNT1, BRD4, BROX, BSG, BTD, BTF3, BTF3L4, BUB3, BUD31, C1QA, C1QBP, C1R, C2, C3, C4A, C5, C6, C8A, C8B, C9, CA1, CA2, CAB39, CAB39L, CACYBP, CAD, CALD1, CALML5, CALU, CAMK2B, CAND1, CAP1, CAPG, CAPN1, CAPN2, CAPN5, CAPNS1, CAPS, CAPZA1, CAPZA2, CARHSP1, CASC3, CASK, CASP3, CASP6, CASP7, CAST, CAT, CAV1, CAVIN1, CAVIN2, CBFB, CBS, CBX1, CBX3, CBX5, CC2D1A, CCAR1, CCAR2, CCDC110, CCDC124, CCDC22, CCDC25, CCDC43, CCS, CCT2, CCT3, CCT4, CCT5, CCT6A, CCT7, CCT8, CD14, CD248, CD44, CD47, CD5L, CD74, CD81, CD9, CD93, CDC37, CDC42, CDC42BPB, CDC42EP4, CDC5L, CDH1, CDH11, CDH13, CDK6, CDKN2AIP, CDR2L, CDV3, CEACAM1, CELF2, CENPF, CENPV, CEP170B, CFAP43, CFL1, CFL2, CGN, CHAMP1, CHD4, CHERP, CHID1, CHKB, CHMP2A, CHMP4A, CHMP4B, CHORDC1, CHRNE, CIAPIN1, CIRBP, CKAP4, CKB, CLASP1, CLCC1, CLEC3B, CLIC1, CLIC4, CLIP2, CLMN, CLTA, CLTB, CLTC, CMAS, CMBL, CMTM6, CNDP2, CNN1, CNN2, CNN3, CNOT1, CNOT10, CNOT12, CNOT3, CNPY2, CNPY3, CNRIP1, CNST, COG1, COL14A1, COL18A1, COL4A1, COL6A1, COL6A2, COL6A3, COMMD2, COMMD3, COMMD4, COMMD5, COMMD9, COPA, COPB1, COPB2, COPS2, COPS4, COPS5, COPS6, COPS7A, COPS7B, COPS8, COPZ2, CORO1B, CORO1C, CORO2B, COTL1, COX15, COX5A, COX5B, COX6A1, COX7B, COXFA4, CP, CPNE1, CPSF6, CPSF7, CPT1A, CRABP1, CRACR2B, CRBN, CREM, CRIP2, CRK, CRKL, CRNKL1, CROT, CRYAB, CRYBG1, CRYL1, CRYM, CRYZ, CS, CSAD, CSDE1, CSK, CSN1S1, CSN2, CSPG4, CSRP1, CSRP2, CSTF1, CSTF3, CTBP1, CTDSP1, CTNNA1, CTNNB1, CTNND1, CTSD, CTSH, CTSS, CTTN, CUL1, CUL3, CUL4A, CUL4B, CUL5, CWC15, CXADR, CXCL2, CYB5B, CYB5R3, CYBRD1, CYC1, CYFIP1, CYP20A1, CYP39A1, CYRIB, CZIB, DAD1, DAG1, DAP, DARS1, DAZAP1, DBH, DBI, DBN1, DBNL, DBT, DCAF8, DCHS1, DCLK1, DCN, DCPH1, DCPS, DCTN1, DCTN2, DCTN4, DCTN5, DCTN6, DCXR, DDAH1, DDAH2, DDB1, DDHD2, DDI2, DDOST, DDX1, DDX17, DDX19B, DDX23, DDX28, DDX31, DDX3X, DDX42, DDX46, DDX6, DECR1, DEK, DENND10, DENND4C, DENR, DES, DFFA, DGKA, DHDH, DHRS11, DHRS7, DHX29, DHX30, DHX36, DIABLO, DIAPH1, DKC1, DLAT, DLD, DLG1, DLGAP4, DLST, DMD, DNAH8, DNAJA1, DNAJA2, DNAJA4, DNAJB1, DNAJB2, DNAJB4, DNAJB6, DNAJC8, DNAL1, DNM1L, DNPEP, DOCK7, DOCK9, DPF2, DPP3, DPP7, DPP9, DPY30, DPYSL2, DPYSL3, DR1, DRG1, DRG2, DSC2, DSG2, DSP, DST, DSTN, DTNA, DUSP28, DUSP3, DUT, DYM, DYNC1H1, DYNC1I2, DYNC1LI2, DYNLL2, DYNLT3, ECH1, ECI2, EDC4, EDF1, EEA1, EEF1B2, EEF1D, EEF1E1, EEF1G, EEF2, EFEMP2, EGFR, EGLN1, EHD1, EHD2, EIF2AK2, EIF2B1, EIF2B5, EIF2S2, EIF2S3, EIF3M, EIF4A1, EIF4A2, EIF4B, EIF4E, EIF4E2, EIF4G1, EIF4H, EIF5, EIF5A, EIF5B, ELAVL1, ELMO2, ELOB, ELP1, ELP3, EMD, EMILIN1, EMILIN2, EML1, EML2, EML3, EML4, ENAH, ENDOG, ENO1, ENPP1, ENPP4, ENPP5, ENPP6, ENSA, EPB41, EPB41L1, EPB41L2, EPB41L3, EPCAM, EPHB3, EPHX1, EPHX2, EPPK1, EPRS1, EPS15, EPS8, ERAP2, ERBIN, ERGIC1, ERH, ERI3, ERP29, ESD, ESYT1, ETF1, ETFA, ETHE1, EVL, EWSR1, EXOC8, EXOSC6, EXOSC7, EXOSC9, F11R, F13A1, FABP3, FABP5, FABP7, FADD, FADS2, FAF1, FAHD2B, FAM107B, FAM114A1, FAM120C, FAM151B, FAM169A, FAM174A, FAM184B, FAM186B, FAM50A, FAP, FARP1, FARSA, FARSB, FASN, FAU, FBL, FBLN2, FBLN5, FBP1, FBXO22, FCGBP, FDPS, FER, FERMT2, FGA, FGB, FH, FHL1, FHL2, FHL3, FKBP11, FKBP15, FKBP3, FKBP4, FKBP5, FLNA, FLNB, FLNC, FLOT1, FLRT2, FMR1, FN3KRP, FNDC1, FNTA, FNTB, FOLR1, FOXRED2, FRG1, FSCN1, FTH1, FTL, FUBP1, FUBP3, FUCA1, FUCA2, FUS, FYB2, G3BP2, G6PD, GAA, GABPB1, GAK, GALK1, GALK2, GALM, GALT, GANAB, GAPDHS, GAS6, GATAD2A, GBP1, GBP6, GCLC, GCLM, GDA, GDI2, GFRA2, GFUS, GGA1, GGA2, GGCT, GGPS1, GHITM, GIPC1, GIPC2, GIT1, GIT2, GLA, GLB1, GLIPR2, GLO1, GLOD4, GLTP, GLUD1, GLUL, GLYR1, GM2A, GMDS, GMFB, GMPPB, GMPR2, GMPS, GNA11, GNAI1, GNAI2, GNAI3, GNAO1, GNAQ, GNB1, GNB2, GNB4, GNG10, GNG2, GNL1, GNMT, GNPDA1, GNPDA2, GNPNAT1, GNS, GOLGA2, GOLGA4, GOLGB1, GOLPH3, GOPC, GORASP2, GOSR1, GOSR2, GOT1, GOT2, GP2, GPC1, GPD1L, GPD2, GPI, GPS1, GPT2, GPX1, GPX3, GPX7, GRB2, GRHPR, GRN, GRP, GRPEL1, GSDME, GSN, GSPT1, GSR, GSS, GSTA4, GSTM3, GSTM4, GSTT1, GTF2A2, GTF2F2, GUSB, GXYLT1, GYG1, GYS1, H1-0, H1-10, H1-3, H1-4, H2BC21, HADHB, HAGH, HBB, HCCS, HCFC1, HCLS1, HDAC2, HDAC7, HDDC3, HDGF, HDGFL2, HDGFL3, HDHD2, HDHD3, HDLBP, HEBP1, HEBP2, HERC4, HEXIM1, HGS, HIBADH, HIBCH, HIF1AN, HIKESHI, HINT2, HMBS, HMGA1, HMGCL, HMGCS1, HMGN5, HMOX1, HMOX2, HNMT, HNRNPA1, HNRNPA2B1, HNRNPA3, HNRNPAB, HNRNPC, HNRNPD, HNRNPDL, HNRNPH1, HNRNPH3, HNRNPL, HNRNPLL, HNRNPM, HNRNPU, HNRNPUL2, HOOK3, HP1BP3, HPCAL1, HPRT1, HPX, HRG, HS1BP3, HSBP1, HSCB, HSD17B4, HSDL2, HSPA2, HSPA4, HSPA4L, HSPA6, HSPA9, HSPB6, HSPB7, HSPD1, HSPE1, HSPG2, HSPH1, HTATIP2, HTATSF1, HUWE1, HYI, HYOU1, IAH1, IARS2, IDE, IDH2, IDH3A, IDH3B, IDI1, IER3IP1, IFIT5, IGBP1, IGFBP3, IGFBP5, IGFBP6, IGFBP7, IGL, ILF2, ILF3, ILKAP, IMMT, IMPDH2, IMPG2, INO80D, INPP1, INPP5K, IPO5, IPO7, IPO8, IPO9, IQGAP1, IQGAP2, IRF2BP2, IRF2BPL, ISCU, ISLR, ISOC1, IST1, ITGA6, ITGB1, ITGB4, ITIH1, ITPKA, ITPKB, IVD, IWS1, JCHAIN, JPT2, JUP, KARS1, KCTD12, KDM1A, KHDRBS1, KHK, KIAA1217, KIAA1958, KIF13B, KIF5B, KLC1, KLC2, KLHL3, KPNA3, KPNA4, KPNB1, KRT18, KRT19, KRT31, KRT7, KRT75, KRT83, KRT85, KTN1, KYAT1, L3HYPDH, LAMA5, LAMB1, LAMB2, LAMC1, LAMP1, LAMP2, LAMTOR1, LAMTOR3, LAMTOR4, LAMTOR5, LANCL1, LANCL2, LAP3, LARP7, LARS1, LASP1, LCMT1, LCP1, LDHA, LDHB, LEMD2, LEO1, LGALS1, LGALS3, LGALS9, LHPP, LIMA1, LIMS1, LIMS2, LIN7C, LLGL1, LMAN1, LMAN2, LMCD1, LMNA, LMNB1, LMNB2, LMO7, LMOD1, LONP1, LPCAT1, LPP, LRBA, LRG1, LRIG3, LRP1, LRP2, LRPAP1, LRRC47, LRRC57, LRRC59, LRRFIP1, LRRFIP2, LRRK1, LSAMP, LSM2, LSM3, LSM6, LSM7, LSM8, LSP1, LTA4H, LTBP4, LTF, LUC7L, LUC7L2, LUC7L3, LUZP1, LXN, LYPLA1, LYPLAL1, LZIC, LZTFL1, MACROH2A1, MAD1L1, MAGED2, MAN2C1, MANBA, MAP1S, MAP2, MAP2K1, MAP2K2, MAP3K20, MAP4, MAP7, MAPK3, MAPK9, MAPRE1, MAPRE3, MARCKSL1, MARS1, MAT2A, MAT2B, MATR3, MBLAC1, MBNL1, MBOAT2, MCAM, MCCC1, MCCC2, MCM2, MCM3, MCM6, MCU, MDH1, MDH2, MDK, ME1, ME2, MECP2, MEF2D, MEMO1, MEPCE, MET, METAP2, METTL26, MFAP1, MGAM2, MGST1, MGST3, MIA2, MIA3, MID1, MIF, MLEC, MMRN2, MMS19, MOB1A, MOV10, MPHOSPH10, MPI, MPPED2, MPST, MRC2, MRI1, MRPL12, MRPS18A, MSH2, MSI2, MSN, MSRA, MSRB3, MTAP, MTDH, MTHFD1, MTHFR, MTPN, MTREX, MTX1, MUSTN1, MVD, MVP, MX1, MXRA7, MXRA8, MYBBP1A, MYCBP, MYDGF, MYEF2, MYH10, MYH11, MYH14, MYH9, MYL6, MYL9, MYO6, MYOC, MYT1L, NAA15, NAA25, NACA, NAE1, NAGA, NAGK, NAMPT, NANS, NAP1L1, NAP1L4, NARS1, NASP, NCBP1, NDRG1, NDRG2, NDRG4, NDUFA10, NDUFA2, NDUFA6, NDUFA9, NDUFB11, NDUFB3, NDUFC2, NDUFS2, NDUFS4, NDUFS5, NDUFV1, NDUFV3, NECAP1, NECTIN1, NECTIN2, NECTIN3, NEDD8, NELFB, NELL2, NES, NEXN, NF2, NFIA, NFIC, NFKB1, NGLY1, NHERF2, NHLRC2, NHLRC3, NIBAN1, NIBAN2, NID2, NIF3L1, NIPSNAP3A, NIT2, NKTR, NKX2-2, NLE1, NME2, NME3, NMRAL1, NNT, NOLC1, NOP14, NOP16, NOP2, NOP58, NOTCH3, NPC2, NPEPPS, NPL, NPLOC4, NPM1, NPNT, NQO1, NQO2, NRAS, NRBP1, NRCAM, NRP2, NSDHL, NSF, NSFL1C, NSUN2, NT5C2, NTAN1, NUBP1, NUCB1, NUCB2, NUCKS1, NUDC, NUDCD1, NUDCD3, NUDT1, NUDT12, NUDT15, NUDT16, NUDT5, NUDT9, NUMA1, NUP133, NUP214, NUP37, NUP43, NUP50, NUP88, NUP93, NUP98, NUTF2, NXN, NXT2, OARD1, OAT, OCIAD2, OCLN, ODF2, OGA, OGDH, OGFR, OLA1, OLFML1, OLFML3, OPA1, OSBP, OSBPL8, OSGEP, OSTF1, OTUB1, OXCT1, OXR1, OXSR1, P4HB, PA2G4, PAAF1, PABPC4, PACS1, PACSIN2, PAF1, PAICS, PAIP1, PAK1, PAK2, PALLD, PALM, PANK4, PAPSS1, PARK7, PARN, PARP1, PARVA, PAWR, PBDC1, PBXIP1, PCBD1, PCBP2, PCCA, PCCB, PCDH1, PCDHGC3, PCID2, PCMT1, PCNA, PCNP, PCP4, PCP4L1, PCYT1A, PDAP1, PDCD10, PDCD4, PDCD5, PDCD6, PDCD6IP, PDCD7, PDCL3, PDE12, PDE2A, PDGFRA, PDHA1, PDHB, PDIA4, PDIA6, PDLIM1, PDLIM3, PDLIM4, PDLIM5, PDS5A, PDS5B, PDXDC1, PEA15, PEBP4, PEF1, PELP1, PENK, PEPD, PEX14, PFAS, PFDN1, PFDN2, PFDN4, PFDN5, PFDN6, PFKFB2, PFKL, PFKM, PFKP, PFN1, PFN2, PGAM1, PGD, PGK1, PGLS, PGLYRP1, PGLYRP2, PGM1, PGM2, PGM2L1, PGM3, PGM5, PGP, PGR, PGRMC1, PGRMC2, PHB2, PHF2, PHF5A, PHGDH, PHYHD1, PI16, PIK3AP1, PIP4P1, PITPNA, PITPNB, PKD2L2, PKM, PLAA, PLBD1, PLBD2, PLCD1, PLCH1, PLEC, PLEKHA4, PLEKHA5, PLEKHO2, PLIN4, PLRG1, PLS1, PLS3, PLTP, PLVAP, PLXDC1, PLXDC2, PLXNB2, PML, PMM2, PMPCA, PNN, PNPO, POLR1G, POLR2A, POLR2E, POLR2F, POLR2G, POLR2H, PON1, PPA2, PPAT, PPIA, PPIB, PPIE, PPIH, PPIL1, PPIL3, PPIL4, PPM1A, PPM1H, PPP1CA, PPP1CB, PPP1CC, PPP1R12A, PPP1R14A, PPP1R18, PPP1R1B, PPP1R9B, PPP2CA, PPP2CB, PPP2R1A, PPP2R2A, PPP2R5A, PPP2R5E, PPP3CA, PPP4C, PPP4R3B, PPP6C, PPT1, PPWD1, PRCP, PRDX1, PRDX2, PRDX5, PREB, PREP, PRKACA, PRKACB, PRKAG2, PRKAR1A, PRKAR2A, PRKAR2B, PRKCSH, PRKG1, PRPF19, PRPF3, PRPF38A, PRPF4, PRPF40A, PRPF6, PRPS1, PRPS2, PRPSAP1, PRRC1, PRRC2C, PSAP, PSAT1, PSMA1, PSMA2, PSMA3, PSMA4, PSMA5, PSMA6, PSMA7, PSMB1, PSMB2, PSMB3, PSMB4, PSMB5, PSMB6, PSMB7, PSMB8, PSMB9, PSMC2, PSMC3, PSMC6, PSMD1, PSMD10, PSMD11, PSMD12, PSMD13, PSMD14, PSMD3, PSMD4, PSMD5, PSMD6, PSMD7, PSMD8, PSMD9, PSME1, PSMG1, PSMG2, PSPC1, PSPH, PTBP1, PTER, PTGDS, PTGES3, PTGFRN, PTGR1, PTGR2, PTK2, PTK7, PTMA, PTMS, PTPN1, PTPN11, PTPN2, PTPN23, PTPRF, PTRHD1, PUDP, PURA, PURB, PYGB, PYGL, PYGM, QDPR, QKI, QPRT, RAB10, RAB11B, RAB14, RAB18, RAB1A, RAB1B, RAB21, RAB22A, RAB23, RAB25, RAB2A, RAB35, RAB3GAP2, RAB5A, RAB5B, RAB6A, RAB8A, RAB8B, RAB9A, RABEP1, RABEP2, RABEPK, RABGAP1, RABGGTB, RAC2, RAD23A, RAD23B, RAD50, RAI14, RALA, RALB, RALGPS1, RALY, RAN, RANBP1, RANBP3, RANGAP1, RAP1A, RAP1B, RAP1GDS1, RAP2C, RAVER1, RBBP4, RBBP5, RBBP7, RBM10, RBM12, RBM14, RBM17, RBM22, RBM25, RBM3, RBM39, RBM44, RBM8A, RBMX, RBP1, RBX1, RCC1, RCC2, RCN2, RCOR1, RDH11, RDX, RECK, REEP5, RELA, REPS1, REV3L, REXO2, RFTN1, RFX5, RGS10, RHOG, RIC8A, RIDA, RIMOC1, RNF17, RNF213, RNF7, RNH1, RNMT, RNPEP, RNPS1, RO60, ROCK1, RPA1, RPA2, RPE, RPL10A, RPL11, RPL12, RPL13, RPL13A, RPL15, RPL17, RPL18A, RPL19, RPL21, RPL23, RPL24, RPL26, RPL27, RPL28, RPL29, RPL3, RPL30, RPL32, RPL34, RPL37, RPL37A, RPL38, RPL4, RPL6, RPL7, RPL7A, RPL8, RPL9, RPLP0, RPLP2, RPN1, RPN2, RPRD1B, RPS10, RPS11, RPS13, RPS14, RPS15, RPS15A, RPS16, RPS18, RPS19, RPS2, RPS20, RPS21, RPS24, RPS25, RPS26, RPS27, RPS27A, RPS27L, RPS28, RPS3, RPS4X, RPS5, RPS6, RPS7, RPS9, RPSA, RRAS, RRBP1, RRM1, RRP12, RRP9, RSL1D1, RSRC2, RSU1, RTCB, RTF1, RTN3, RTN4, RUFY1, RUVBL1, RUVBL2, RWDD1, S100A11, S100A14, S100A16, S100A2, S100A8, S100B, SAE1, SAFB, SAMM50, SAP18, SAPCD2, SAR1A, SARNP, SBDS, SCARA5, SCARB2, SCFD1, SCIN, SCLY, SCN4A, SCO1, SCP2, SCRIB, SCRN1, SCRN3, SDC2, SDC4, SDCBP, SDE2, SDHA, SDHB, SDHD, SEC22B, SEC23A, SEC23B, SEC24C, SEC24D, SEC31A, SEC61B, SEC62, SELENBP1, SELENOP, SEMA4D, SEMA5A, SEPHS1, SEPTIN10, SEPTIN11, SEPTIN5, SEPTIN6, SEPTIN7, SEPTIN8, SEPTIN9, SERBP1, SERPINA10, SERPINB1, SERPINB12, SERPINB5, SERPINB6, SERPINH1, SET, SETD7, SF1, SF3A1, SF3A2, SF3A3, SF3B1, SF3B2, SF3B3, SF3B4, SF3B5, SFPQ, SFRP4, SGCD, SGTA, SH3BGRL, SH3BGRL2, SH3BGRL3, SH3D19, SH3GL1, SH3GLB1, SH3GLB2, SH3PXD2B, SHFL, SHMT2, SHPK, SHTN1, SIAE, SIN3A, SIPA1, SIRPA, SIRT2, SIRT3, SIRT5, SKIC2, SKIC8, SLC25A1, SLC25A10, SLC25A12, SLC27A6, SLC44A2, SLK, SLMAP, SLTM, SMAP1, SMARCA1, SMARCA4, SMARCA5, SMARCB1, SMARCD2, SMARCE1, SMC3, SMPDL3A, SMS, SMU1, SMYD5, SNAP23, SND1, SNF8, SNRNP200, SNRPA, SNRPA1, SNRPB, SNRPB2, SNRPC, SNRPD1, SNRPD2, SNRPF, SNRPG, SNTB2, SNX1, SNX12, SNX18, SNX2, SNX3, SNX5, SNX6, SOD1, SOD3, SORBS1, SORBS2, SORBS3, SORD, SOX17, SP3, SPAG9, SPARCL1, SPART, SPATS2, SPCS2, SPCS3, SPG21, SPINT1, SPR, SPRYD4, SPTAN1, SQOR, SQSTM1, SRA1, SRC, SRI, SRM, SRP19, SRP68, SRP72, SRP9, SRPK2, SRRM1, SRRM2, SRSF1, SRSF11, SRSF4, SRSF5, SRSF6, SSB, SSC5D, SSH3, SSRP1, ST13, STAB1, STAG1, STAT1, STAT3, STAU1, STIM1, STIP1, STK24, STMN1, STOM, STRAP, STRBP, STRN, STRN3, STT3A, STUB1, STX12, STX18, STX4, STX6, SUB1, SUCLG1, SUGT1, SUMO1, SUMO3, SUN2, SUPT16H, SUPT5H, SUPT6H, SUSD1, SVIL, SWAP70, SYNCRIP, SYNE2, SYNGR2, SYNM, SYNPO2, SYPL1, SZRD1, TACC1, TACSTD2, TAF15, TAGLN2, TALDO1, TAP1, TARDBP, TATDN1, TAX1BP3, TBC1D17, TBC1D20, TBC1D24, TBC1D4, TBCA, TBCD, TBL1XR1, TBL2, TCERG1, TCOF1, TCP11L2, TDRD9, TERF2, TES, TEX264, TFRC, TGFB1I1, TGFBR3, TGM1, TGM2, THRAP3, THTPA, THUMPD1, THY1, THYN1, TIA1, TIAL1, TIMCC, TIMM9, TIMP1, TIMP2, TIPRL, TJP1, TJP2, TKFC, TKT, TLE1, TLN1, TLN2, TM9SF2, TMED3, TMED7, TMED9, TMEM167A, TMEM263, TMEM68, TMEM87A, TMOD1, TMOD3, TMPO, TMSB10, TMX3, TMX4, TNC, TNFAIP8, TNPO3, TNS2, TNS3, TNXB, TOLLIP, TOM1, TOMM20, TOP1, TOP2B, TOR1A, TOR1AIP1, TP53BP1, TP53RK, TPD52, TPD52L1, TPD52L2, TPI1, TPM1, TPM2, TPM3, TPM4, TPMT, TPP1, TPP2, TPPP3, TPRKB, TPT1, TRA2A, TRAPPC3, TRAPPC8, TRIM2, TRIM25, TRIM28, TRIM33, TRIM35, TRIP10, TRIP11, TRIP12, TRNT1, TSC22D1, TSLIG3B, TSN, TSNAX, TSSK4, TST, TSTD1, TTC1, TTC38, TTLL12, TUBA1C, TUBB, TUBB1, TUBB2A, TUBB4B, TUBB6, TUFM, TWF1, TWF2, TXN, TXNDC12, TXNDC5, TXNL1, TXNRD1, U2AF1, U2AF2, U2SURP, UAP1, UBA1, UBA3, UBA6, UBAC2, UBAP2L, UBE2A, UBE2D4, UBE2G1, UBE2H, UBE2I, UBE2L3, UBE2N, UBE2O, UBE2R2, UBE2V1, UBE2V2, UBE2Z, UBE4A, UBE4B, UBFD1, UBL5, UBL7, UBLCP1, UBR1, UBR4, UBXN11, UBXN7, UCHL1, UCHL3, UFD1, UFL1, UFM1, UGP2, UGT1A1, UMPS, UNC45A, UNC5D, UPF1, UPP1, UQCR10, UQCRB, UQCRC1, UQCRC2, UQCRFS1, UQCRH, UROD, USP14, USP21, USP39, USP4, USP47, USP5, USP7, USP8, USP9X, UTRN, VAMP8, VAPA, VARS1, VASP, VAT1, VAT1L, VCAN, VCL, VCP, VDAC1, VDAC2, VIM, VIRMA, VNN1, VPS25, VPS26A, VPS26C, VPS29, VPS35, VPS36, VPS4B, VTI1B, VWF, WASF2, WASHC2A, WASL, WBP11, WBP2, WDFY1, WDR1, WDR12, WDR18, WDR73, WFDC2, WFS1, WTAP, XDH, XPNPEP1, XPO1, XRCC1, XRCC4, XRCC5, XRCC6, XRN2, YBX3, YIF1B, YKT6, YLPM1, YME1L1, YTHDC1, YTHDF3, YWHAB, YWHAE, YWHAG, YWHAH, YWHAZ, YY1, ZC3H13, ZC3H15, ZC3H18, ZC3H4, ZFP91, ZFPL1, ZFR, ZNF207, ZNF428, ZNF638, ZNF706, ZNRD2, ZRANB2, ZYX

Column: FSB2-39-e70951-s009.xlsx-DS5_1-Unnamed_9
Genes (203): ADAMTS1, ADAMTS4, AGRN, AHNAK, ALDOA, ALPL, ANG, ANXA1, AP3B1, APCS, APOA4, APOO, APP, ASAH1, AZGP1, BGN, BTD, C1QA, C1QBP, C1R, C2, C3, C4A, C5, C6, C8A, C8B, C9, CALR, CALU, CASP6, CD14, CD163, CD44, CD47, CD74, CD9, CFAP43, CFH, CHID1, CKB, CLEC3B, COL14A1, COL18A1, COL4A1, COL6A2, COL6A3, COPA, CP, CRYAB, CSN1S1, CSN2, CSN3, CST6, CTSD, CTSH, CTSS, DAG1, DBH, DCN, DHRS11, DPYSL3, EFEMP2, EMILIN1, EMILIN2, ENPP1, ERAP2, F13A1, FABP5, FAM151B, FAP, FAU, FBLN2, FBLN5, FCGBP, FGA, FGB, FLRT2, FOLR1, FUCA2, GALT, GARS1, GAS6, GATD1, GBA1, GLA, GLB1, GLIPR2, GNAS, GP2, GPC1, GPI, GPX3, GPX7, GRN, GRP, GSN, GUSB, HDGF, HNRNPA2B1, HPX, HRG, HSPA4, HSPB6, HSPG2, IDE, IGFBP3, IGFBP5, IGFBP6, IGFBP7, IMPG2, ISLR, ITIH1, KLK1, LAMA5, LAMB1, LAMB2, LAMC1, LAMP2, LGALS1, LGALS3, LGALS9, LGMN, LMAN2, LRG1, LTBP4, LTF, LXN, MDK, MIF, MMRN2, MST1, MUSTN1, MYDGF, MYOC, NAMPT, NAXE, NELL2, NID2, NPC2, NPEPPS, NPNT, NSUN2, NUCB1, OLFML1, OLFML3, PDCD6IP, PDIA4, PENK, PGK1, PGLYRP1, PGRMC1, PI16, PLAA, PLBD1, PLBD2, PLOD1, PLTP, PON1, PPIA, PPT1, PSAP, PTGDS, PYCARD, RAB5B, RAP1GDS1, RBMX, RNH1, S100A14, S100A16, S100A8, S100B, SELENOP, SEMA4D, SERPINA10, SERPINB1, SERPINB12, SERPINB5, SERPINB6, SERPINH1, SF3A2, SFRP4, SLC25A6, SMPDL3A, SMS, SNX18, SOD3, SPARCL1, SRI, SSC5D, TACSTD2, TFRC, TGFBR3, TGM2, TIMP1, TIMP2, TNC, TPT1, TXN, VWF, WFDC2, XDH, YBX1

Column: FSB2-39-e70951-s009.xlsx-DS5_2-Unnamed_4
Genes (694): AAMDC, ABCD3, ABCF1, ABHD14B, ACAA1, ACAA2, ACADM, ACAT1, ACAT2, ACO1, ACO2, ACOT8, ACOX1, ACP1, ACSF2, ACSL3, ACSL6, ACTA2, ACTN1, ACTN4, ADAMTS4, ADD3, ADSL, AGAP1, AHCY, AHSA1, AK2, AKR1B1, AKR7A2, ALAD, ALDH18A1, ALDH1A1, ALDOA, ALDOC, ALPL, ANKRD17, ANP32E, ANXA5, ANXA6, AP1G1, AP1M1, AP1M2, AP2A1, AP2B1, APEH, API5, APIP, APOO, ARF4, ARFGAP3, ARHGAP1, ARHGDIA, ARID1A, ARL6IP1, ARPC1A, ARPC1B, ARPC2, ARPC4, ARPC5, ARPC5L, ASAH1, ASL, ASPN, ASRGL1, ATP1A1, ATP1B3, ATP5F1B, ATP5MF, ATR, BANF1, BCAM, BCAP31, BLMH, BORCS6, BSG, BUB3, C1QBP, C2, CAB39, CACYBP, CALML5, CALU, CAP1, CAPG, CAPZA1, CAT, CAVIN2, CBFB, CBX3, CBX5, CCT2, CCT4, CCT5, CCT6A, CCT7, CCT8, CD47, CD9, CDC42, CDC5L, CDH1, CFAP43, CFL1, CFL2, CGN, CHMP4B, CKB, CLIC1, CLIC4, CLTA, CLTC, CMBL, CNDP2, CNN3, CNOT1, CNOT12, COL4A1, COPB2, COPS2, COPS5, COPS6, CORO1B, CORO1C, COTL1, CPSF6, CRELD2, CRKL, CRYBG1, CS, CSDE1, CSRP2, CSTF1, CSTF3, CTBP1, CTNNA1, CTSB, CTSD, CTSH, CTSS, CTSZ, CTTN, CUL4B, CYB5R3, CYC1, CYFIP1, CZIB, DAB2, DAG1, DAP, DARS1, DAZAP1, DBI, DBNL, DBT, DCXR, DDB1, DDI2, DDX19B, DENR, DHRS11, DIAPH1, DLAT, DLD, DLST, DMD, DNAJA1, DNAJA2, DNAJB2, DNM1L, DNPEP, DPP7, DPY30, DPYSL2, DSC2, DSG2, DSP, DUSP28, DUT, DYNC1I2, DYNLL2, ECH1, EDF1, EEF1B2, EEF1D, EEF1G, EEF2, EIF2B5, EIF2S3, EIF4A1, EIF4B, EIF4E, EIF4H, EIF5A, ELAVL1, ELOB, EMD, EMILIN2, ENO1, ENPP6, ENSA, EPCAM, EPS8, ERH, ERP29, ESYT1, ETF1, EWSR1, F11R, FADS2, FAM151B, FASN, FAU, FBLN2, FCSK, FDPS, FER, FH, FKBP11, FKBP4, FLII, FLNB, FN3KRP, FOLR1, FSCN1, FTH1, FTL, FUBP1, FUCA1, FUCA2, FUS, G6PD, GAA, GALM, GCLM, GDI2, GIPC2, GLB1, GLUD1, GLUL, GMDS, GMFB, GMPPB, GMPS, GNAI2, GNAI3, GNB1, GNG10, GNG2, GNPDA2, GNS, GOLGB1, GOT2, GPD1L, GPI, GPX3, GRN, GSPT1, GTF2F2, GUSB, H1-3, H1-4, H2BC21, HDGFL3, HDLBP, HEBP1, HGS, HMGA1, HMGCS1, HMOX2, HNRNPA1, HNRNPA2B1, HNRNPA3, HNRNPC, HNRNPD, HNRNPM, HNRNPU, HPRT1, HSD17B1, HSPA4, HSPA6, HSPD1, HSPE1, HTRA1, HUWE1, IDE, ILF2, ILF3, IMPDH2, IPO7, ISOC1, IST1, ITGB4, JPT2, JUP, KARS1, KPNA2, KPNB1, KRT18, KRT19, KRT85, LAMC1, LAMP1, LAMP2, LAMTOR4, LAMTOR5, LANCL1, LASP1, LDHA, LDHB, LGALS1, LGALS3, LIN7C, LLGL1, LMAN1, LMAN2, LMNA, LMNB1, LMO7, LRP2, LRRC59, LRRFIP1, LSM3, LSM6, LSM7, LSM8, LUZP1, LY6G6C, LZTFL1, MANBA, MAPRE1, MAT2A, MBOAT2, MCM2, MDH2, MIA3, MID1, MIF, MOB1A, MOV10, MSN, MTAP, MTPN, MTREX, MUC13, MYDGF, MYH9, MYL6, MYO1B, MYOC, NAA15, NAE1, NAGA, NAMPT, NANS, NAP1L1, NASP, NDUFA2, NECTIN3, NF2, NID2, NME2, NMRAL1, NOTCH3, NPC2, NPM1, NQO2, NRAS, NSFL1C, NT5C2, NUCB2, NUCKS1, NUDT9, NUP214, NUTF2, OSTF1, OTUB1, P4HB, PA2G4, PABPC4, PAIP1, PAK2, PALLD, PARK7, PARP1, PBDC1, PCBP2, PCNA, PCYT1A, PDAP1, PDCD5, PDCD6, PDCD6IP, PDCL3, PDHA1, PDIA4, PDIA6, PDLIM5, PEBP4, PENK, PFAS, PFDN2, PFKL, PFKP, PFN1, PFN2, PGAM1, PGLS, PGM2, PGM3, PGP, PGRMC2, PHGDH, PINLYP, PKD2L2, PKM, PLBD2, PLVAP, PNPO, PPIB, PPIE, PPM1A, PPP1CA, PPP2R1A, PPT1, PRDX1, PRDX5, PRKAR2A, PRKCSH, PRKG1, PRPF4, PRPF40A, PRPS1, PRPSAP1, PRRC1, PSAP, PSMA1, PSMA2, PSMA4, PSMA5, PSMA6, PSMA7, PSMB1, PSMB2, PSMB3, PSMB4, PSMB5, PSMB6, PSMB7, PSMB8, PSMC2, PSMC3, PSMC6, PSMD1, PSMD10, PSMD11, PSMD12, PSMD13, PSMD14, PSMD4, PSMD6, PSMG2, PSPH, PTGES3, PTMA, PTPRF, PTRHD1, PUDP, PYGB, QDPR, QPRT, RAB10, RAB11B, RAB14, RAB18, RAB25, RAB2A, RAB3GAP2, RAB5B, RAB6A, RAD23A, RAD23B, RAI14, RALY, RANBP3, RANGAP1, RAP1B, RAP1GDS1, RBBP4, RBBP7, RBM47, RBM8A, RBX1, RDX, REEP5, REXO2, RHOG, RIDA, RPE, RPL10A, RPL11, RPL12, RPL13, RPL13A, RPL15, RPL17, RPL18A, RPL19, RPL21, RPL23, RPL24, RPL26, RPL27, RPL28, RPL29, RPL3, RPL30, RPL32, RPL37A, RPL38, RPL4, RPL6, RPL7, RPL7A, RPL8, RPLP0, RPLP2, RPN2, RPRD1B, RPS10, RPS11, RPS13, RPS14, RPS15, RPS15A, RPS16, RPS18, RPS19, RPS20, RPS21, RPS25, RPS26, RPS27, RPS27A, RPS3, RPS4X, RPS5, RPS6, RPS7, RPS9, RRBP1, RRM1, RTN3, RTN4, RUVBL2, S100A14, S100A16, SAP18, SAPCD2, SARNP, SCIN, SDC4, SDHA, SEC23B, SEC61A1, SEC61B, SEC62, SELENBP1, SEMA5A, SEPTIN11, SEPTIN7, SERBP1, SERPINB1, SERPINB6, SET, SF3A1, SF3A3, SFN, SFPQ, SH3BGRL3, SIAE, SIRPA, SMARCE1, SMPDL3A, SMPDL3B, SMYD5, SND1, SNRPA, SNRPB, SNRPB2, SNRPD1, SNRPF, SNRPG, SNX1, SNX3, SOAT1, SOD3, SORD, SQOR, SRI, SRM, SRP9, SRSF11, SRSF4, SRSF5, SRSF6, SSB, ST13, STMN1, STOM, STRAP, STUB1, SUMO3, SUN2, SUPT16H, SVIL, SYNM, TALDO1, TBC1D17, TBC1D20, TCOF1, TF, TFRC, TGM1, TGM2, TIAL1, TIMP1, TIMP2, TJP2, TKFC, TLE1, TMED7, TMEM68, TMSB10, TNS2, TNXB, TOMM20, TOP1, TP53BP1, TPI1, TPM3, TPM4, TPP1, TPT1, TRIP10, TSLIG3B, TUBB, TUBB4B, TUFM, TWF2, TXN, TXNDC12, TXNDC5, U2AF2, UAP1, UBA6, UBAC2, UBE2L3, UBE2N, UBE2R2, UBE2Z, UCHL3, UFD1, UFM1, UPF1, UQCR10, UQCRB, UQCRC1, UQCRC2, UQCRFS1, UQCRH, UROD, USP7, VAT1, VDAC1, VDAC2, VIM, VIRMA, VPS25, VPS26A, VPS29, WBP2, WDR1, WFDC2, XDH, YKT6, YTHDF3, YWHAB, YWHAE, YWHAG, YWHAH, YWHAZ, ZC3HAV1, ZNF207, ZNF638

Column: FSB2-39-e70951-s009.xlsx-DS5_2-Unnamed_6
Genes (834): AAMDC, ABCD3, ABCF1, ABHD14B, ACAA1, ACAA2, ACADM, ACAT1, ACAT2, ACO1, ACO2, ACOT8, ACOX1, ACP1, ACSF2, ACSL3, ACSL6, ACTA2, ACTG1, ACTN1, ACTN4, ACTR2, ACYP1, ADAMTS4, ADD3, ADSL, AGAP1, AHCY, AHSA1, AIMP1, AIMP2, AK2, AKR1B1, AKR7A2, ALAD, ALDH18A1, ALDH1A1, ALDOA, ALDOC, ALPL, ALYREF, ANKRD17, ANP32E, ANXA1, ANXA2, ANXA5, ANXA6, AOX1, AP1G1, AP1M1, AP1M2, AP2A1, AP2B1, APEH, APEX1, API5, APIP, APOO, ARCN1, ARF4, ARFGAP3, ARHGAP1, ARHGDIA, ARHGDIB, ARID1A, ARL6IP1, ARPC1A, ARPC1B, ARPC2, ARPC4, ARPC5, ARPC5L, ASAH1, ASL, ASPN, ASRGL1, ATIC, ATP1A1, ATP1B3, ATP5F1A, ATP5F1B, ATP5F1D, ATP5IF1, ATP5ME, ATP5MF, ATP5MK, ATP5PD, ATP6V1B2, ATP6V1G1, ATR, B3GNT6, B4GAT1, BANF1, BAP1, BASP1, BCAM, BCAP31, BLMH, BORCS6, BSG, BUB3, C1QBP, C2, CAB39, CACYBP, CALML5, CALR, CALU, CANX, CAP1, CAPG, CAPZA1, CAT, CAVIN2, CBFB, CBX3, CBX5, CCT2, CCT4, CCT5, CCT6A, CCT7, CCT8, CD163, CD47, CD9, CDC42, CDC5L, CDH1, CFAP43, CFDP1, CFL1, CFL2, CGN, CHCHD3, CHMP4B, CKB, CLIC1, CLIC4, CLTA, CLTC, CMBL, CNBP, CNDP2, CNN3, CNOT1, CNOT12, COL4A1, COPB2, COPS2, COPS3, COPS5, COPS6, COPZ1, CORO1B, CORO1C, COTL1, CPSF6, CRELD2, CRKL, CRYBG1, CS, CSDE1, CSE1L, CSN3, CSNK2B, CSRP2, CSTF1, CSTF3, CTBP1, CTNNA1, CTSA, CTSB, CTSD, CTSH, CTSL, CTSS, CTSZ, CTTN, CUL4B, CYB5A, CYB5R3, CYC1, CYFIP1, CZIB, DAB2, DAG1, DAP, DARS1, DAZAP1, DBI, DBNL, DBT, DCXR, DDB1, DDI2, DDX19B, DENR, DHRS11, DIAPH1, DLAT, DLD, DLST, DMD, DNAJA1, DNAJA2, DNAJB2, DNASE2, DNM1L, DNPEP, DPP4, DPP7, DPY30, DPYSL2, DSC2, DSG2, DSP, DTD1, DUSP28, DUT, DYNC1I2, DYNLL1, DYNLL2, ECH1, EDF1, EEF1A1, EEF1B2, EEF1D, EEF1G, EEF2, EIF1, EIF2A, EIF2B5, EIF2S1, EIF2S3, EIF3B, EIF3E, EIF3F, EIF3H, EIF3J, EIF3K, EIF4A1, EIF4A3, EIF4B, EIF4E, EIF4H, EIF5A, ELAVL1, ELOB, ELOC, EMD, EMILIN2, ENO1, ENPP6, ENSA, EPCAM, EPS8, ERH, ERP27, ERP29, ERP44, ESYT1, ETF1, EWSR1, EZR, F11R, FADS2, FAF2, FAM151B, FAM3C, FASN, FAU, FBLN2, FBXO3, FCSK, FDPS, FER, FH, FKBP11, FKBP4, FLII, FLNB, FN3KRP, FOLR1, FSCN1, FTH1, FTL, FUBP1, FUCA1, FUCA2, FUS, G3BP1, G6PD, GAA, GABARAPL2, GALM, GAPDH, GBA1, GCLM, GDI2, GIPC2, GLB1, GLRX, GLRX3, GLUD1, GLUL, GMDS, GMFB, GMPPB, GMPS, GNAI2, GNAI3, GNB1, GNG10, GNG2, GNPDA2, GNS, GOLGB1, GOT2, GPD1L, GPI, GPX3, GRN, GSPT1, GTF2F2, GUSB, H1-3, H1-4, H2AZ2, H2BC21, HARS2, HDGFL3, HDLBP, HEBP1, HGS, HMGA1, HMGB1, HMGB2, HMGCS1, HMGN1, HMOX2, HNRNPA1, HNRNPA2B1, HNRNPA3, HNRNPC, HNRNPD, HNRNPK, HNRNPM, HNRNPU, HPRT1, HSD17B1, HSP90AA1, HSP90AB1, HSP90B1, HSPA1B, HSPA4, HSPA5, HSPA6, HSPA8, HSPD1, HSPE1, HTRA1, HUWE1, IDE, IDH1, ILF2, ILF3, IMPDH2, IPO7, ISOC1, IST1, ITGB4, JPT2, JUP, KARS1, KPLCE, KPNA2, KPNB1, KRIT1, KRT18, KRT19, KRT85, LAMC1, LAMP1, LAMP2, LAMTOR4, LAMTOR5, LANCL1, LASP1, LDHA, LDHB, LGALS1, LGALS3, LGMN, LIN7C, LLGL1, LMAN1, LMAN2, LMNA, LMNB1, LMO7, LRP2, LRRC59, LRRFIP1, LSM3, LSM6, LSM7, LSM8, LUZP1, LY6G6C, LZTFL1, MAN2B1, MANBA, MAPDA, MAPRE1, MARCKS, MAT2A, MBOAT2, MCM2, MDH2, MIA3, MID1, MIF, MIX23, MOB1A, MOV10, MSN, MT-CO2, MTAP, MTPN, MTREX, MUC13, MYDGF, MYH9, MYL6, MYL9, MYO1B, MYOC, NAA15, NAE1, NAGA, NAMPT, NANS, NAP1L1, NASP, NDUFA2, NECTIN3, NF2, NHERF1, NID2, NME2, NMRAL1, NOAZFP, NOTCH3, NPC2, NPM1, NQO2, NRAS, NSFL1C, NT5C2, NUCB2, NUCKS1, NUDT21, NUDT9, NUP214, NUTF2, OSTF1, OTUB1, P4HB, PA2G4, PABPC1, PABPC4, PABPN1, PAFAH1B1, PAIP1, PAK2, PALLD, PARK7, PARP1, PBDC1, PCBP2, PCNA, PCYT1A, PDAP1, PDCD5, PDCD6, PDCD6IP, PDCL3, PDHA1, PDIA3, PDIA4, PDIA6, PDLIM5, PEBP1, PEBP4, PENK, PFAS, PFDN2, PFKL, PFKP, PFN1, PFN2, PGAM1, PGLS, PGM2, PGM3, PGP, PGRMC2, PHGDH, PHPT1, PINLYP, PKD2L2, PKM, PLA2G15, PLAC8, PLBD2, PLOD1, PLVAP, PNPO, PPA1, PPIB, PPID, PPIE, PPM1A, PPP1CA, PPP2R1A, PPT1, PRDX1, PRDX5, PRDX6, PRKAR2A, PRKCSH, PRKG1, PRMT1, PRPF4, PRPF40A, PRPS1, PRPSAP1, PRRC1, PRXL2A, PSAP, PSMA1, PSMA2, PSMA4, PSMA5, PSMA6, PSMA7, PSMB1, PSMB2, PSMB3, PSMB4, PSMB5, PSMB6, PSMB7, PSMB8, PSMC2, PSMC3, PSMC5, PSMC6, PSMD1, PSMD10, PSMD11, PSMD12, PSMD13, PSMD14, PSMD2, PSMD4, PSMD6, PSMG2, PSPH, PTGES3, PTMA, PTPRF, PTRHD1, PUDP, PYGB, QARS1, QDPR, QPRT, RAB10, RAB11B, RAB14, RAB18, RAB25, RAB2A, RAB3GAP2, RAB5B, RAB6A, RACK1, RAD23A, RAD23B, RAI14, RALY, RANBP3, RANGAP1, RAP1B, RAP1GDS1, RBBP4, RBBP7, RBM47, RBM8A, RBX1, RDX, REEP5, REXO2, RHOA, RHOG, RIDA, RNF114, RPE, RPL10A, RPL11, RPL12, RPL13, RPL13A, RPL15, RPL17, RPL18A, RPL19, RPL21, RPL23, RPL24, RPL26, RPL27, RPL28, RPL29, RPL3, RPL30, RPL32, RPL37A, RPL38, RPL4, RPL6, RPL7, RPL7A, RPL8, RPLP0, RPLP2, RPN2, RPRD1B, RPS10, RPS11, RPS13, RPS14, RPS15, RPS15A, RPS16, RPS18, RPS19, RPS20, RPS21, RPS25, RPS26, RPS27, RPS27A, RPS3, RPS4X, RPS5, RPS6, RPS7, RPS9, RRBP1, RRM1, RTN3, RTN4, RUVBL2, S100A10, S100A14, S100A16, SACM1L, SAP18, SAPCD2, SARNP, SARS1, SCIN, SDC4, SDHA, SEC23B, SEC61A1, SEC61B, SEC62, SELENBP1, SEMA5A, SEPTIN11, SEPTIN7, SERBP1, SERPINB1, SERPINB6, SET, SF3A1, SF3A3, SFN, SFPQ, SH3BGRL3, SIAE, SIRPA, SKP1, SLC25A3, SLC25A6, SMARCE1, SMPDL3A, SMPDL3B, SMYD5, SND1, SNRPA, SNRPB, SNRPB2, SNRPD1, SNRPF, SNRPG, SNU13, SNX1, SNX3, SOAT1, SOD3, SORD, SQOR, SRI, SRM, SRP9, SRSF11, SRSF2, SRSF3, SRSF4, SRSF5, SRSF6, SRSF7, SSB, ST13, STMN1, STOM, STRAP, STUB1, SUMO2, SUMO3, SUN2, SUPT16H, SVIL, SYNM, TALDO1, TARS1, TBC1D17, TBC1D20, TCAF2, TCOF1, TCP1, TF, TFRC, TGFBI, TGM1, TGM2, TIAL1, TIMM8A, TIMP1, TIMP2, TJP2, TKFC, TLE1, TMBIM1, TMED10, TMED7, TMEM68, TMSB10, TNS1, TNS2, TNXB, TOMM20, TOMM70, TOP1, TP53BP1, TPI1, TPM3, TPM4, TPP1, TPT1, TRIP10, TSLIG3B, TUBB, TUBB4B, TUFM, TWF2, TXN, TXNDC12, TXNDC5, U2AF2, UAP1, UBA52, UBA6, UBAC2, UBE2D2, UBE2K, UBE2L3, UBE2M, UBE2N, UBE2R2, UBE2Z, UCHL3, UFD1, UFM1, UPF1, UQCR10, UQCRB, UQCRC1, UQCRC2, UQCRFS1, UQCRH, UROD, USO1, USP7, VAT1, VBP1, VDAC1, VDAC2, VIM, VIRMA, VPS25, VPS26A, VPS29, WBP2, WDR1, WFDC2, XDH, YBX1, YKT6, YTHDF3, YWHAB, YWHAE, YWHAG, YWHAH, YWHAZ, ZC3HAV1, ZNF207, ZNF326, ZNF638

Column: FSB2-39-e70951-s009.xlsx-DS5_2-Unnamed_9
Genes (86): ADAMTS4, ALDOA, ALPL, ANXA1, APOO, ASAH1, ASPN, C1QBP, C2, CALR, CALU, CD163, CD47, CD9, CFAP43, CKB, COL4A1, CRELD2, CSN3, CTSB, CTSD, CTSH, CTSL, CTSS, CTSZ, DAG1, DHRS11, EMILIN2, FAM151B, FAU, FBLN2, FOLR1, FUCA2, GBA1, GLB1, GPI, GPX3, GRN, GUSB, HNRNPA2B1, HSPA4, HTRA1, IDE, LAMC1, LAMP2, LGALS1, LGALS3, LGMN, LMAN2, MIF, MYDGF, MYOC, NAMPT, NID2, NPC2, PDCD6IP, PDIA4, PENK, PINLYP, PLA2G15, PLBD2, PLOD1, PPT1, PSAP, RAB5B, RAP1GDS1, S100A14, S100A16, SERPINB1, SERPINB6, SFN, SLC25A6, SMPDL3A, SMPDL3B, SOD3, SRI, TF, TFRC, TGM2, TIMP1, TIMP2, TPT1, TXN, WFDC2, XDH, YBX1
